Source: Rummagene, which extracts columns of genes from supplementary tables. Genes are given as human symbols even where the study used another organism, and not in the table's order.

Genes (345): TEAD4, FOXO1, NFATC1, NFYA, TFCP2, RUNX1, MEIS1, TCF4, MECOM, RUNX3, FOXJ3, ATF3, ZNF652, ZNF135, HLTF, IRF9, BHLHE40, ZNF282, HLF, MAZ, SMAD2, KLF10, SMAD3, GRHL1, KLF13, GMEB1, BMAL1, ETS1, FOXF1, SIX1, CREB1, ZSCAN29, GLIS1, DLX1, ERF, GATA2, SMAD5, HES1, KLF6, TEF, FOXC2, RFX7, ZNF382, E2F1, TEAD3, ARID5A, TFDP1, HINFP, LIN54, FOXK2, ZNF740, ELK3, BACH1, NFATC2, MEF2C, PLAGL1, MYBL2, CLOCK, MAFG, LHX8, FOXO6, ZNF140, FLI1, NR4A2, ZKSCAN1, TBX18, NFIB, USF2, FOXJ2, PAX9, TFAP2A, KLF16, PRRX1, OTX1, IRF6, EGR3, CTCF, MAX, FOXO4, IRF1, TBX3, PLAG1, YY1, NR2C1, MSC, TCF12, POU2F1, ZNF148, TWIST2, THAP1, ATF4, POU2F2, KLF11, ETS2, NFKB2, PPARG, EBF3, SMAD4, SP1, GLI3, ZBTB7B, DBP, REST, PPARA, MSX2, RELB, TFAP2C, RFX1, STAT6, ZNF281, HSF1, VEZF1, TGIF2, RREB1, NFKB1, BCL6, EN1, LHX9, YY2, NR4A1, LHX6, RXRA, CUX1, USF1, SREBF1, RFX3, STAT1, E2F6, MAFF, THRB, CEBPB, CREB3L1, MAFK, SOX4, MITF, FOSL1, ZNF528, ZNF143, MEIS3, OSR1, ZBTB6, VDR, ARID3A, MSANTD3, CREB5, NR2F2, ZNF16, SHOX2, MYC, ZNF24, RUNX2, POU6F1, TCF7L2, TBX1, FOXL1, ALX1, STAT5B, MYBL1, IRF2, ATF2, ATF6, ZBTB14, NR1D2, EGR1, TEAD1, ESRRA, EMX2, SNAI2, KLF5, ZBTB33, EBF1, ATF1, PRRX2, PBX3, JDP2, KLF12, MLXIP, CEBPD, TGIF1, ZNF317, ZNF341, TP53, ZBTB26, NR2F6, JUN, GLI2, MTF1, NR1H3, TCF3, STAT5A, FOXK1, MEIS2, NFIX, KLF2, ZNF449, SNAI1, HES6, ETV1, NPAS2, ELK1, TCF7L1, BACH2, MEF2A, PKNOX1, ETV6, ELF4, ETV2, HIC1, NFATC3, RARA, CENPB, NFAT5, TFAP4, PLAGL2, ZBED1, NR5A2, TBX19, THAP11, TFE3, SOX12, GATA3, FOSL2, NFIC, ZNF136, CEBPA, IRF3, TFEB, GLIS3, HMX1, ZEB1, CEBPG, FOXD1, PRDM1, ZBTB18, ELF2, NFIA, MEF2D, CREB3, SREBF2, TWIST1, OSR2, NR3C1, NR2F1, POU3F3, CDX1, XBP1, GABPA, ETV5, NFE2, ISL2, MSX1, RFX2, MXI1, TBX2, NKX3-1, SRF, MAG, KLF4, PITX1, MNT, BARX1, HIC2, FOXF2, ZNF75D, HMBOX1, NFYB, ZNF263, PBX2, FOS, ZNF460, RARG, TCF7, PPARD, IRF7, SP4, ZNF274, ZNF384, SP2, JUND, HES2, HIF1A, JUNB, PRDM15, NRF1, ATF7, ELF1, ETV3, GMEB2, E2F2, TCF21, KLF9, STAT3, ZKSCAN5, HEY1, ZFX, FOXP1, SOX13, MLX, ETV4, FOXQ1, DLX2, GLIS2, KLF3, E2F7, MAF, ZBTB7A, STAT2, ELK4, SOX9, PRDM4, FOXC1, AR, FOXP2, SIX2, SOX6, E2F3, TEAD2, NFYC, SOX11, ALX4, CREB3L4, RORA, REL, NR1H2, CREB3L2, CREM, ZNF684, ZNF354C, ARNT, SOX15, E2F4, RELA, ZNF682, NR2C2, PAX3, NFIL3, RFX5, PBX1, RXRB, FOXD2, FOXN3, ARNT2, HSF2, NFATC4, RBPJ
Column: 41598_2022_5876_MOESM1_ESM.xlsx-Supplementary_Table_S1-Unnamed_7
Caption: that were represented by motifs in the JASPAR core vertebrate assembly 202030 (Supplementary Table **S1**)  Supplementary Information

Genes (20): SOX4, MAFB, LHX8, GRHL2, TP63, GSC, GRHL3, VAX1, FOXE1, TBX22, PAX9, OSR2, TFAP2A, ARID3B, HOXA2, TBX1, PAX7, TWIST1, FOXF2, IRF6
Column: 41598_2022_5876_MOESM1_ESM.xlsx-Supplementary_Table_S2-Supplementary_Table_S2_Candidate_Transcription_factors_for_ChIP_based_on_literature_research
Caption: that were represented by motifs in the JASPAR core vertebrate assembly 202030 (Supplementary Table **S1**)  Supplementary Information

Genes (10): NOG, ARHGAP29, SPRY2, FILIP1L, TP63, TPM1, MSX1, GREM1, ADCY9, ARID3B
Column: 41598_2022_Article_5876.nxml--Unnamed_3
Caption: Fig. 2a. Retrieving the sequence from the hc-peak summit regions identified a highly enriched **1**  Candidate genes for nsCL/P located near TFAP2A binding sites in HEPM cellsGene symbolARHGAP29− 88,170FILIP1L45,250TP63306,379MSX1SPRY2308,872125,027− 1887GREM1TPM1− 101,550ARID3BADCY9NOG1138

Paper: PMC8810875
